Source: Rummagene, which extracts columns of genes from supplementary tables. Genes are given as human symbols even where the study used another organism, and not in the table's order.

Genes (6): HLA-DQB1, OTULINL, PHB1, TSLP, GLB1, IL17RD
Column: main.nxml--Nearest_Gene
Caption: in e-Figure 1. For further details on the eight SNPs shown here, see also **Table 2**  Eight Genome-Wide Signals for Asthma-COPD OverlapOR (95% CI)LOC100289230GLB1FAM105APHBTSLPIL17RDHLA-DQB1C5orf56

Paper: PMC9131047
